Paper: PMC10881682
Source: Rummagene, which extracts columns of genes from supplementary tables. Genes are given as human symbols even where the study used another organism, and not in the table's order.

Column: fimmu-15-1324045.nxml-Table_1-Interactor
Genes (29): ASH2L, CDKN2A, CDCA7, VEGFA, CUL1, YAP1, TRRAP, AURKA, HUWE1, BRCA1, SMARCB1, HDAC3, HHEX, STK11, WDR5, MAX, BPTF, EP300, KAT5, HIF1A, BRCA2, CDK2, AKT1, TAF1, TBP, FBXW7, BRD4, PIAS2, SKP2

Column: fimmu-15-1324045.nxml-Table_2-Gene_Target
Genes (11): ENO1, STING1, LDHA, CD274, SLC38A5, TGFB1, SLC2A1, HIF1A, CD47, VEGFA, SLC1A5
